Source: Rummagene, which extracts columns of genes from supplementary tables. Genes are given as human symbols even where the study used another organism, and not in the table's order.

Genes (15): GLI3 PAX2 WNT4 SALL1 GPC3 CREBBP LMX1B DHCR7 NIPBL CHD7 TBX3 HNF1B SALL4 SOX9 GATA3
Column: 467_2007_Article_538.nxml--Gene
Caption: Table **2**  List of human malformation syndromes with kidney hypoplasia/dysplasia (MCDK multicystic dysplastic kidney, VUR vesicoureteral reflux)JAG1, NOTCH2BBS1-BBS11EYA1, SIX1, SIX5SOX9CHD7Del. 22q11GATA3DNA repairFRAS1, FREM2KALL1, FGFR1PAX2TCF2GPC3DHCR7SALL1LMX1BNIPBLCREBBPWNT4PEX-familyGLI3p57(KIP2)SALL4TBX3

Paper: PMC4969859
